Gene lists read by software from the paper's tables and supplementary files (Rummagene). Names were converted to human gene symbols, whatever the organism studied; row order is not kept.

Genes (334): SLC15A1, CPO, ABCA12, EFHC2, SYCP1, ZNF423, KANK3, ADGRF1, VTN, PSAT1, CXCL8, LBP, BPIFB3, CSF3, MIOX, KLK5, ARHGAP15, PPP1R3D, CHI3L1, COL22A1, PPP1R16B, RARRES2, COLEC10, ACAN, LYG1, GLYATL3, MAP4K1, TRAF1, TREH, COL5A3, PTX3, SLC51A, AGXT2, BANF2, SLC13A3, FXYD6, HGFAC, ABCC2, SLC7A2, CABP7, PRKAR1B, FSTL3, SPAG6, RAD21L1, FRY, SLC25A47, SLC16A9, TRAPPC3L, RFX8, IRX3, NFATC4, NME4, CRYAB, ABCA4, GSC, BNIP3L, ADM, CXCR5, MMD2, ADGRF5, CAPN8, PGLYRP2, ANKRD1, TP63, GPX2, SP5, THBS4, PLOD1, ADAMTSL1, APOH, TMEM198, WFDC5, WDR64, ENO2, LGR5, SMC1B, GLT8D2, PKHD1L1, TMEM45A, GFPT2, ANTXR1, IGFBP3, AQP8, NCF4, DOCK2, THEMIS, ABCG5, HAS1, DLG4, ANG, OSTN, ITGAL, TERB2, CTIF, SERPINA10, PAQR9, CCR7, SLC24A3, PRR16, AMBP, PRRX2, SRMS, DYDC1, SFRP2, TGM2, PROM2, FGB, APOA2, MMP27, SLC22A6, OTC, PFKP, UPK1A, CTSS, DUOXA2, VEGFA, ABAT, CNGA1, TLX2, ALDH8A1, SLC13A2, F7, CDX2, HAO1, NOS2, EPCAM, FGF8, URAD, KCNJ16, FAM169A, KCNK3, CGA, ERN2, PTGES, MGAT4C, LRMDA, GOLT1A, CALML3, TRAF3IP2, CYP1B1, FHIT, PRRX1, TTC9, RAPGEF4, KLHDC8A, CCDC89, UROC1, FABP1, LTBP1, HPX, PLA2G4E, AFP, ITIH2, TNFRSF19, DPYS, CDA, GPR61, LRP2BP, RGS8, SDSL, AANAT, FGA, FIBCD1, MYO3B, MAP1B, SLC8A3, CYP4F22, INPP5D, SLC12A1, CER1, OCA2, SPARC, CPNE5, STC1, TNNI1, ZMYND10, TMEM52B, WDR17, MAMDC4, LIMS2, SLC6A13, ANGPTL6, ABCG8, C1R, CRYBA1, RBM24, VIPR2, CPS1, COLQ, FAM162A, ARL14, ADAMTS13, PANK1, GPR137C, GRM5, DPP4, GP2, SERPINC1, ALDH1L2, CHI3L2, ABCG4, GGACT, DSCAML1, ARHGAP20, ACMSD, SLC2A5, SLC43A2, FGG, ST3GAL1, KCNAB2, RLBP1, KCNK2, ERO1A, TCIM, MYO15A, IGLON5, SPINT1, UCN, CASQ2, MMP12, MYPN, PIGZ, SPAG17, MME, ENPP2, CCDC80, AOC1, CCDC102B, WNT6, EPOR, BEND4, OTOF, BDKRB1, SLC6A4, CYFIP2, AKR1D1, COL8A1, SH2D3C, SH3BGR, DDC, COL11A1, LOXL2, GPR6, ANKRD37, SNX31, S100A4, KCNK13, TMPRSS11F, POSTN, CLEC1A, ROBO1, RASGRF1, KCNB2, PLA2G7, GPR37, SLC27A3, SRL, TTR, ABCB11, UBA7, TSPO, DLX1, MMP1, NID2, P3H2, ADRA1B, ADAMTS16, SLC13A1, MYO16, C8A, SLC6A3, TPM2, GJD3, BLK, AGBL4, IL5RA, LRRTM3, ADGRG1, CPE, EPHX4, MYLK2, GPR37L1, CA9, PTPRZ1, SBSPON, HOXD11, NAV1, CCDC86, DPEP1, DHRS9, OBSCN, TMEM145, SLC47A2, FZD5, PSTPIP1, DNASE1, PDZD4, AQP9, PCSK1, RNF157, HK1, BMP2, SSUH2, SLC26A1, TYRO3, SNCB, DSG3, PPDPFL, FGF1, SCG2, ZAR1L, SLC41A2, SV2B, NR0B2, ZBTB16, REEP1, IRF4, LDHA, SGK1, TRIM55, UCP2, TGM6, SUSD4, RRAD, DRC7, SFN, SERPINB5, GPT2, MACC1, LRRC23, APOM, DIO1, COL4A4, GALR1
Column: Table_4.xlsx-sigOSS_96h_vs_static_96h-gene
Caption: downregulated. A list of these genes and the proteins they encode is shown in **Supplementary Table 4**  Significantly differentially-expressed genes in 96 h OSS vs. 96 h Static calculated using edgeR  Click here for additional data file

Genes (41): SPINT1, CYP4F22, ENO2, GPR37, KCNAB2, KL, ANKRD37, ANGPT1, CPNE5, REPS2, ADAMTS13, IGFBP3, EFHC2, SRMS, ENPP2, ERO1A, PCSK1, ADGRF5, NDRG2, LRP2BP, ST3GAL1, SPATA17, KCNK13, KANK3, ADM, SUSD4, TNFRSF19, DHRS9, CA9, BLK, TRIM63, P2RY6, CALML3, TRIM55, LTBP1, UBA7, SCARA3, ANKRD1, GRHL3, PKHD1L1, TMEM52B
Column: fphys-11-587358.nxml--Gene
Caption: Transcripts that were rapidly downregulated within 12 h of OSS are shown in **Table 1**  Transcripts downregulated after 12 h exposure to OSSLRP2BPCA9DHRS9BLKSUSD4GPR37ERO1ACALML3SCARA3ADMKCNAB2KLPKHD1L1ANGPT1CPNE5ST3GAL1IGFBP3NDRG2ADAMTS13SPATA17ENO2SPINT1TNFRSF19REPS2GRHL3KCNK13TRIM63KANK3PCSK1UBA7LTBP1SRMSADGRF5ANKRD1P2RY6ANKRD37TRIM55TMEM52BCYP4F22EFHC2ENPP2

Paper: PMC7662153
